Paper: PMC13791952
Source: Rummagene, which extracts columns of genes from supplementary tables. Genes are given as human symbols even where the study used another organism, and not in the table's order.

Column: DataSheet1.pdf-5-IGHM
Genes (8): APOF, F13A1, FCN2, FOLH1, HPR, JCHAIN, PARK7, VWF

Column: DataSheet1.pdf-7-NGAL
Genes (11): C8B, CA2, FN1, FOLH1, KRT1, KRT2, KRT9, PIP, TBCA, TKTL2, TPI1

Column: DataSheet1.pdf-8-Unnamed_1
Genes (10): CHI3L1, DSG1, FLG, FN1, FUT1, GAPDH, KRT7, NME2, PGK1, YWHAE

Column: DataSheet1.pdf-13-
Genes (10): ACP1, CS, FKBP1A, GMFG, HEXA, KRT1, KRT2, KRT5, RTN4RL2, SHBG

Column: DataSheet1.pdf-20-Gene
Genes (8): F5, FN1, GAPDH, IL6, MASP2, MST1, NME2, YAP1
